Source: Rummagene, which extracts columns of genes from supplementary tables. Genes are given as human symbols even where the study used another organism, and not in the table's order.

Genes (21): TMPRSS11F SPRR1B SERPINB12 MUC22 SPRR2D CERS3 CAPN14 DYNAP KRT14 PSG4 ADH7 A2ML1 SPRR1A KRTDAP CSTA CAPNS2 KRT6A MAL FAT2 CLCA4 DSC3
Column: jgo-15-04-1446-supplementary.pdf-0-Unnamed_1

Genes (32): LYPD3 GPR87 KLK13 IL36G PADI1 NCCRP1 ANXA8 KRT16 ZNF750 IGFL1 S100A7A RNF222 SPINK5 SCEL GJB6 PKP1 KRT6B CWH43 SERPINB4 SERPINB3 SCNN1B NKX6-1 SCNN1G SCGB3A1 TGM5 BNC1 LY6D S100A2 LGALS7 SACK1C FOXE1 TMEM40
Column: jgo-15-04-1446-supplementary.pdf-1-Gene

Genes (22): SACK1A WNT7A DEFB4A SCGB1A1 IL20RB RNF225 LYPD2 MUC15 PNLIPRP3 IRX4 PSG9 RAET1E GRXCR2 CYP24A1 FETUB TP63 LIPF LGALS7B ATP12A KRT15 VSIG8 ANXA8L1
Column: jgo-15-04-1446-supplementary.pdf-1-Gene_1

Genes (28): BBOX1 FGFBP1 DEFB1 SFTPD GSDMC ADGRF1 NTF4 CRISP3 SOX15 RAET1G UPK3B CIMAP2 ANXA1 DUOX1 PPL AQP3 IL19 DENND2C ARHGAP40 SPAG17 MUC16 FSTL4 CLPSL1 FAM167A DUOXA1 KLK7 OTOP2 GRHL3
Column: jgo-15-04-1446-supplementary.pdf-2-Gene

Genes (18): TBX5 DCAF12L1 CYP4B1 KRTAP4-1 FZD10 RHOV ALOX12B EPHX3 RAET1L SLC5A5 KRT17 NKX2-8 HPSE2 EEF1A2 STMND1 TBL1Y RDH12 HAS3
Column: jgo-15-04-1446-supplementary.pdf-2-Gene_1

Genes (18): HSPA1A GRHL1 WNT7B ATP13A5 EREG ARMC3 CCDC190 CDH26 EYA2 ALDH1L1 KLK11 PSCA UPK1A KLK8 GJB2 CNTN3 HPCA FAM153A
Column: jgo-15-04-1446-supplementary.pdf-3-Gene

Genes (20): GNA15 COL6A5 PCDHAC1 ATP6V0A4 VTCN1 IRX3 CGB7 TACSTD2 ARHGEF4 DRC1 NUPR2 BCAS1 SOX21 TTC9 ATP13A4 RASD1 MUC5B ULBP2 SFTA2 RNF39
Column: jgo-15-04-1446-supplementary.pdf-3-Gene_1

Genes (21): NEXN SIX2 SYT6 RNF223 MYH16 SLPI PPP1R1C AREG CCND2 PLAAT1 GLP2R LGR5 ZNF177 DMD DKK1 CLIC6 PCDHAC2 ARL14 ELAVL4 CHRM2 EPHA3
Column: jgo-15-04-1446-supplementary.pdf-4-Gene

Genes (25): ASCL2 NRK XPNPEP2 PSD TAC1 FREM1 NCAM1 NRXN3 ASPN UTS2 VIP CTNNA2 PRG4 PHYHIPL CILP ODAM OTC OMD CLVS2 PTPRO DPEP1 POPDC2 CARTPT SMPX TNN
Column: jgo-15-04-1446-supplementary.pdf-4-Clinical_features

Paper: PMC11399880
